Paper: PMC10188140
Source: Rummagene, which extracts columns of genes from supplementary tables. Genes are given as human symbols even where the study used another organism, and not in the table's order.

Column: dp1302a77.nxml--Gene
Caption: according to manufacturer’s guidelines. The forward and reverse sequences of primers are given in **Table 1**  Primers used for qPCR, their Amplicon Length and Annealing Temperatureβ-ActinTYRTYRP1DCTMITFSOX9SOX10
Genes (6): DCT, MITF, SOX10, SOX9, TYR, TYRP1
